Paper: PMC7360652
Source: Rummagene, which extracts columns of genes from supplementary tables. Genes are given as human symbols even where the study used another organism, and not in the table's order.

Column: 401_2020_2164_MOESM2_ESM.xlsx-Table_co-segregating_filtered-Unnamed_6
Caption: Supplementary file2 (XLSX 60 kb)
Genes (79): ACER1, ACSBG2, ADGRE1, ANKRD24, AP3D1, ARRDC5, BTBD2, C3, CACTIN, CATSPERD, CELF5, CHAF1A, CLPP, CREB3L3, CSNK1G2, DIRAS1, DOT1L, DPP9, FZR1, GNA11, GNA15, GNG7, GTF2F1, HDGFL2, HSD11B1L, IZUMO4, KDM4B, KHSRP, LINGO3, LMNB2, LONP1, LSM7, MAP2K2, MFSD12, MKNK2, MLLT1, MOB3A, NCLN, NDUFA11, NFIC, NRTN, OAZ1, PEAK3, PIAS4, PIP5K1C, PLIN3, PLIN5, PRR22, PTPRS, RANBP3, RFX2, SAFB, SAFB2, SEMA6B, SH2D3A, SH3GL1, SHD, SLC25A23, SLC25A41, SLC39A3, SPPL2B, TBXA2R, TICAM1, TINCR, TJP3, TLE2, TLE6, TMPRSS9, TNFSF9, TUBB4A, UBXN6, UHRF1, VAV1, VMAC, YJU2, ZBTB7A, ZNF555, ZNF557, ZNF77
